Paper: PMC12783605
Source: Rummagene, which extracts columns of genes from supplementary tables. Genes are given as human symbols even where the study used another organism, and not in the table's order.

Column: 41419_2025_8230_MOESM1_ESM.docx-10-Gene
Genes (13): BMP2 GAPDH CD209 BGLAP IL6 ATG3 RUNX2 ATG12 MDFIC CD80 MAP1LC3B ATG5 CD163
